Gene lists read by software from the paper's tables and supplementary files (Rummagene). Names were converted to human gene symbols, whatever the organism studied; row order is not kept.

Genes (34): CCND1, CHGB, CNTFR, CRMP1, CXXC4, DDC, DPYSL3, ELAVL4, GABRB3, GAP43, GRIA2, ISL1, KIF1A, KIF21A, KIF5C, L1CAM, MAB21L1, MAOA, MAP2, MLLT11, NPY, PCSK1N, PFN2, PHOX2B, RBP1, RGS5, RTN1, SCG2, SOX11, STMN2, TACC2, TAGLN3, TH, UCHL1
Column: v1.xml-Table_1-Gene_Symbol

Genes (33): CCND1, CHGB, CNTFR, CRMP1, CXXC4, DDC, DPYSL3, ELAVL4, GABRB3, GAP43, GRIA2, ISL1, KIF1A, KIF21A, KIF5C, L1CAM, MAB21L1, MAOA, MAP2, MLLT11, NPY, PCSK1N, PFN2, PHOX2B, RBP1, RGS5, RTN1, SOX11, STMN2, TACC2, TAGLN3, TH, UCHL1
Column: v1.xml-Table_2-Gene_Symbol

Genes (6): CCND1, DDC, GABRB3, ISL1, KIF1A, PHOX2B
Column: v1.xml-Table_3-Unnamed_0

Paper: PMC2670609
